Source: Rummagene, which extracts columns of genes from supplementary tables. Genes are given as human symbols even where the study used another organism, and not in the table's order.

Genes (7): DOT1L, EHMT2, EZH2, KDM1A, KDM4B, KDM5B, KDM6A
Column: 10555_2020_Article_9946.nxml--Histone_demethylase
Caption: by histone methyltransferases (HMTs) and histone demethylases (HDMs). One of the most prominent HMTs, EZH**2**  A simplified list of the members of histone demethylases and methyltransferases (mentioned in this article)KDM1KDM3KDM4BKDM5BKDM6AH3K27me3/me2EZH2EHMT2DOT1L

Paper: PMC7897201
